Source: Rummagene, which extracts columns of genes from supplementary tables. Genes are given as human symbols even where the study used another organism, and not in the table's order.

Genes (7): HCRTR1, HCRTR2, HSF1, HSF2, HSF4, HSPA1A, HSPD1
Column: fphys-08-01079.nxml--Gene
Caption: treated, reverse transcribed and amplified by QPCR as we previously described (Lassiter et al., 20**1**)  Oligonucleotide real-time qPCR primersORXORXR1ORXR2HSP70HSP60HSP27HSF1HSF2HSF3HSF418S

Paper: PMC5742252
